Gene lists read by software from the paper's tables and supplementary files (Rummagene). Names were converted to human gene symbols, whatever the organism studied; row order is not kept.

Genes (1508): MARVELD3 SPINK5 FOLR2 SCRIB KCNN2 MOCOS OMG PMAIP1 CEACAM5 TRAP1 IL20RB CDK15 CNGA1 OSMR SAXO4 MGAM RIIAD1 HSPB2 AK8 PLAAT1 HOATZ SPATA18 TXNDC15 GRB14 ZNF512B CLXN IQCH MYRIP CHPF DRC1 NWD1 HMGB3 DRC5 CTPS2 CCDC157 CLPTM1L OMD ARHGAP12 ADGRA3 LYVE1 TP53AIP1 POP7 MYEOV AVPR2 TMEM258 C7orf57 YWHAH CHMP4C CTSG PRCD DCDC1 CASP6 REM1 PTHLH TOM1L1 MROH9 CHST13 CSPG4 HDAC2 CFAP157 GAS2L2 TSACC RAMP3 EFCAB10 GIPR GRB7 CFAP45 BRSK1 KIF26A BTBD2 TRIM16 DNAAF3 MELTF SLC12A5 CLEC9A NTRK1 ECSCR ITGA11 SPTBN2 QPRT NDUFS6 ZNF12 TIMM8A FGFRL1 TGFA COL5A3 PMCH CFAP100 ABCA12 ISLR KDM5B CCN4 SUGCT CFAP210 POLR2F CCDC120 KRT13 PKHD1L1 KIR3DL1 SDCBP2 DRC10 CCDC187 ERLEC1 TEKT4 CATSPERD FAHD1 RASIP1 ARNT2 ROR2 ERICH3 MZB1 FBXW7 FERMT1 GLT8D2 KDF1 CATSPERE SPP1 EIF4G1 NDUFAF6 APOBEC3H FOXJ1 FKBP11 GCSAML EFNA3 CRTAM PLEKHA8 F2RL3 CCDC39 NPEPPS DYDC1 IGL RIBC1 SLC25A10 ZNF768 CLCA2 RAPGEF4 USHBP1 CFAP52 CFAP57 HSF2BP USP2 TTC23L RABL2A ETNK2 DNAH3 TTLL9 TUBA4B STK32A IL2 FXYD7 MANF AOC1 MYL2 ZC2HC1C ENTPD6 ALG5 MAGEH1 PDZRN3 ADAMDEC1 SEZ6L2 LRRC73 SVEP1 TMEM38A SHISA8 SPAG8 C1orf226 TTLL6 VWF IGF2BP3 CFAP144 KRT10 OCRL PKIB METTL5 HMSD ADORA3 SH2D1B SLC25A21 ANKRD18B BLK ST6GALNAC3 SPINT2 PAOX SDC1 SFRP2 THNSL1 OSBPL6 CD177 DAP DMRTA2 CCDC180 LRRC20 SH2D3A ZNF598 CANT1 BEND3 DNAJB13 MDK TMED3 DNAI2 OLFML1 DROSHA MAP7D2 C6orf141 CTTNBP2 GPR143 COL5A1 APLNR PKP3 SCN7A EGFL6 KLK1 DNAH9 SEMA6A TEKT2 MRLN ICOS LAIR2 PYGB F12 GAL3ST4 OASL SLC45A3 PIKFYVE PRMT8 TLCD1 CCDC60 TMIGD3 CFAP161 C1QTNF7 TNFSF8 TFG CDHR3 STAM LRTOMT DNAH7 CELSR2 NEK11 TOP6BL MRPS10 RERG SMUG1 GOT1 KRT80 HSD17B8 VPREB3 CCT3 HTRA3 CNIH4 NCAM2 SHANK3 VWA3B NHLRC4 EREG ATP6V1C2 GREM1 TMEM54 ANKRD45 F5 BSPRY TMPRSS4 CWH43 EFCAB6 ICA1 SDC3 GNGT1 COX6C TCF15 SERPINI1 TIGIT ACBD6 PITX1 TAGLN2 CACNA1C CROCC2 MRPS23 EHBP1 MORC4 IMPA2 CR2 GUCY1A2 ESRP1 DOLPP1 DYNLRB2 PHLDA2 ARVCF SLC18A2 CLMB SLAMF1 PSMD12 CLCF1 PTK6 MEIS3 EIF2AK1 GMPR DNAH6 HSPB1 KRT8 BEX5 FAM120AOS CFAP61 LAPTM4B CFAP276 SPATA4 CCL15 TNFRSF10C ECM2 ADM5 SCN3B TLCD3A IL12RB2 ALG14 LYPD1 DNAH12 FAM177B DKC1 VPS72 ADGRL4 ITPKA WNT3 DVL1 PYCR1 AFAP1L1 LRRC74B DUS4L FCRLA PROK2 PRRX1 TNS4 GAS1 YAE1 DNAAF8 GTF2IRD1 RIMS1 FGF14 PCOLCE2 CERKL TMPRSS11E LRRC46 DIPK2B GLIPR1L2 LUM DNASE2B SP5 EDN2 CFAP300 CD164L2 FCRL4 TTC29 CCDC190 SLIT3 SLC44A5 JSRP1 COL3A1 SLC29A2 SERPINB5 CEP128 RNF223 DUS1L DNAH2 TPSB2 MROH6 ASPN IGFL2 VAPB CD209 E2F5 TEX26 XDH FUNDC1 C10orf95 DYDC2 FAM110C SACK1A CLMP PEDS1 PGAP2 CREB3L2 B3GNT4 IGSF9 TNNC2 GJB3 RAD1 S100A2 SLC33A2 TBX5 GCNT3 MIMS2 ADGRF4 PRR16 GPT2 CCDC141 MMRN1 MDH1B PSAT1 SSTR1 SPON1 MRPL24 GNPNAT1 SDF2L1 TEX14 EHHADH PFDN4 ZNF20 LRRC17 TMEM52 MXRA5 CCDC33 TSNAXIP1 SEMA4B CD1C CCR10 EPHA1 KIF6 OSGIN1 SLC6A8 PDCD5 DNAJC19 FLACC1 CCDC89 B3GNT3 CCT6A MRPS35 TIMCC MT1G BRMS1L GFPT2 GSDMA TOMM20 COL1A2 IGLL5 SLAMF9 CFAP53 H2AC8 CCDC78 GJC2 KLC2 LILRB5 LMOD1 MACC1 PAX5 NMU AMOT LILRA1 NOXA1 MERTK MRPS26 METTL1 ALG3 HGS CFAP90 F10 GOLPH3 CIMIP5 CCDC127 CLDN12 POLDIP2 HRAS TBXA2R CLDN5 CFAP46 ADGRE3 COL6A3 IFRD2 MNX1 SMG5 NEK5 SEL1L NTPCR WFDC6 CFAP47 CFAP206 NIPSNAP1 NUGGC TGFB3 CUL7 PRSS57 NAXE SSH3 DDX56 C1orf35 RP9 PTPRR POLR3G PKN3 NTS CDC42EP4 PUS7 TXNDC11 EDNRA PCDH12 CXCL13 MAP3K9 CCDC74B CIMIP2C MEX3A PIP4K2C MRPS15 MRO SFTPC NECAB1 THBS2 SPAG4 RBM24 HS3ST6 ARMC10 FOXS1 KIAA1217 GPD1 ZFPL1 HSPA13 GSTM5 GLO1 SOX18 BEST4 C22orf15 RASL12 MSMB MAPK15 FIBIN BPNT1 TNFRSF4 ZFP41 TMEM184A PASK CHST6 ZBED2 SEC11C CFAP65 GNG4 EXOC3L2 RTKN CA12 SLC36A1 CLDN1 PDZD11 TIGD4 PSMD11 NOL3 CFAP70 MEX3D APOBEC4 CD8B DNAI7 GATA1 GPR4 RAB36 CDH6 TBCEL H2BC5 CFAP95 KATNBL1 ST14 PROSER2 CD34 EPHX3 CHAC1 KIR2DL1 PTPRT CCDC30 LOXL4 CYP2F1 PLA2G7 PRXL2A CCDC110 TREML1 WNT2 PITPNM3 JUP SPEF1 PTGES ACP1 FNDC11 FGFBP1 TMEM200B ANO2 C1QTNF2 HHIP KCNJ16 CD8A SLC39A4 SSR3 SLC52A3 MRGBP BCL6B STAMBP FAS DCUN1D5 STAC TSPAN10 GALNT14 MLC1 PLEKHA6 PPP1R36 GIPC3 PLPP5 KNOP1 MEAK7 SPOCD1 ENPP3 FCER2 HSPB6 COA6 LCA5L CLCN2 PAK6 ESRRA BNIP3 FRMD5 DZANK1 ROBO2 COL19A1 ANKRD66 CMTM2 CA9 KLHL32 CCDC17 HEBP2 CBR1 HSD17B1 LACTB2 ATP5PD LOXL1 AGER STARD5 RAB15 ARMC2 CRYBB1 FOXP3 BAIAP3 ZMYND12 SARDH DNAJC22 STOX1 RNASE2 ZNF214 TMEM171 SCRN3 HERPUD1 ATP12A TRUB2 ALDH1L2 KCNN3 TP53INP1 SACK1H TMEM177 SGCA KRT15 SLC29A4 LRFN3 DAW1 SERPINB2 SLC17A9 ASGR1 SFN TLL1 TRHDE ERAL1 ACSBG1 CLEC3B ENPEP TPD52 NOS1AP TUFT1 SELE PTPRH H1-5 HS6ST2 IL2RA STK3 SUCO DRC3 CCDC40 SNRPE LSR ERVMER34-1 SVOPL PPP4R1 LIF FOXF2 LRRIQ3 GPR37 ENO4 ARHGAP40 CFAP44 ZMYND10 TATDN1 GPR135 KIAA0319 CASKIN2 STMND1 LARP1B ANK2 RAMP2 AACS CIART CXCR5 FCN1 CXCL5 CXCR2 ARHGEF15 KL DIO2 TTLL12 CCR4 MRPL55 ZNF487 PZP HSD17B2 TMED4 MEI1 TBC1D30 TMEM212 RGS20 SFRP4 PPIL6 ZNF474 MRPL27 SLF1 SMURF1 SLC35B1 CCNA1 SLIT2 UQCC2 MANEAL CBX1 NSG1 FCRL5 MRPL52 KCNJ5 LMTK3 C11orf97 PDP1 TMEM119 MLF2 NPM3 EXO1 MRGPRF SPOCK1 ARSA EGFR MRPL3 DKK1 RGS4 FCGR3B ACKR1 MAPK13 RXFP1 MAFK MT1H STK31 POLR1G IL7R CLDN10 TXNDC17 RTN4RL2 LILRA4 FAM227A GALNT7 TCF7 CFAP141 PRR29 RIBC2 MYDGF DNAI3 MYCBPAP CADPS SAMD11 ONECUT2 NOVA2 ENTREP3 LYSMD1 RSPH14 EPCAM VPS37D CDKN2A ISG20 FCN3 FICD ADCYAP1 PGLYRP2 SYVN1 ACE2 TMEM132A EMCN TUBB2A MIXL1 CRYBG2 DRC7 CNR2 ADGRG3 PPDPF AK4 CFAP91 COX4I2 CLDN14 KRT222 MRM2 FOXRED2 KATNAL2 SUSD4 FSTL4 EFCAB12 KCNK15 SRD5A2 SLC16A9 COA7 KLHL3 ADAMTS2 HMGA2 HS3ST3A1 STC1 GID8 HAMP SLAMF7 CXCL6 CIMIP6 PPP1R26 CPXM1 CCL13 CRYBA4 SF3B6 CFAP299 AP1S1 PRDX4 CCL20 ADM2 ANO1 H1-0 AKAP14 NOS3 SMOC2 MANEA PIH1D2 SAMD12 C1orf87 SPACA9 RHOD RABIF PEX13 TMEM190 TCEAL7 MAP3K19 FAM167B DCN CCDC146 MST1R OXTR CCDC47 SPCS2 CDC34 TRIM45 LIM2 ARHGEF25 MS4A1 RAB40B FBXO36 SACK1G PDE5A HTRA4 CABCOCO1 ITGA2 PDIA4 TEKT1 STOML3 ARX LEMD1 GSPT1 TMEM67 SYT12 LRRC10B CLEC10A DNAJC1 SRPRB MUC5AC C1orf141 TOR3A SPAAR TNNT1 ARTN CD40LG BBS5 ANKUB1 MARCHF10 ADH6 CFAP126 IGLL1 ST6GAL1 EPHB3 DNER SCGB2A1 CACNG6 GPC6 CCL8 ZFHX2 CFAP77 PARD3 KRT6A CMKLR1 NDUFS5 SRM C12orf42 POU2AF1 CRISP2 PRRC1 RASSF6 FABP4 PPCS HECW2 PTRH2 TMEM232 RTN4R RSPH1 WDR38 YKT6 ECT2L B4GALNT4 SPMIP6 TNFRSF9 ZBP1 BCL9L TOX2 P3H3 MAMDC2 TAPBPL PTX3 TM4SF18 FABP6 SOX12 TMEM106B DNAH14 JCHAIN PDGFRA MEIG1 CALB2 GSTA3 TIMM50 FRZB DPEP1 EFNA5 ARHGEF5 THSD1 MRPL12 TPSG1 METTL26 TAS1R3 NME1 NIPAL1 CUL9 EXOC3L1 UBL4A IGSF21 SPAG17 PSMB4 SPATS2 GRTP1 C11orf24 FKBP3 NME5 RAD54L LTBR APLN LAMC3 EFNA4 CDH5 HYKK HDC FBXO15 BYSL AGRP ROPN1L TPSD1 SOX17 DSG2 CCL14 HOXD9 CTXN1 GSDME LTA MRPS12 ECT2 SPCS3 AIFM2 CBLC ADAMTSL1 CFAP73 ODAD1 PDAP1 IKZF4 YOD1 CASP10 TFAP2C PRDM6 HOXD8 HSPA12B CNFN MORN1 F2RL1 SOX7 PHF13 TEK TMPRSS13 BATF HSD11B2 ABHD12B TDO2 PPAT MS4A2 CAPSL DECR2 RRP36 PODXL2 DERA SLC50A1 LRGUK MIPOL1 XCR1 DYNLT4 ANKFN1 DUSP16 SYT7 ROPN1B ANGPT1 MUC3A COL14A1 DCAF12 RAB33A SERINC2 LARGE2 TNNC1 CXCR1 CD28 GPR176 GMPPB EIF3B RSPH9 GNB3 BOLA3 PODN PALS2 TSHR LRAT STX1A MALSU1 CLDN16 DUSP26 RUSC1 ABCB9 GPR87 AKAP19 MTA3 OCIAD2 RAB30 METTL8 CCL7 DPT MBD6 PRAM1 LMAN1 CDK16 C6orf52 ADAMTS8 PPP1R42 LRRC71 PPP1R35 PCYT1B ENKUR SHB MRPS25 PRELP ZNF629 MORN5 GRIN3B THADA TARS1 VGLL3 ERI3 UQCC3 HYDIN CYP4F3 HHLA2 FOXK2 IKZF2 TMEM231 KCNE4 AKAP6 HABP2 ZNF593 GGCT DNAAF6 ADCY4 CD38 SPAG6 CD300E LRATD2 WNT7B PBXIP1 LGR4 MRPS18A LRRC8E TNFRSF13C PTPRD TMEM79 ZNF579 PLPPR3 ATP5MF PDK1 FAM81B YTHDF1 TMEM86A TNFRSF17 NRTN ALDH1L1 KRT16 P2RY2 GPATCH4 NDUFB9 VSTM1 CCR8 COL17A1 PPP1R14D DNAJB9 CDHR4 FCRL1 DDR2 SLC2A1 HOXC9 BOD1 MUC21 LRRC75B DLEC1 AMPD1 SERPINB11 AK2 CMSS1 LEKR1 SPATA17 ASPHD1 ROMO1 LDLRAP1 FRMPD2 TP73 LIAT1 LAMB3 UQCRQ CFAP58 DEUP1 KLC3 SLC23A1 OVOL1 PLAAT2 LGI3 DERL3 PDXDC1 TTLL10 KIF15 TRIM7 NRG1 DLX4 DKK2 TFAP2A KANK3 MED20 C2CD4A STAP2 THAP4 DNAH10 LKAAEAR1 COL9A3 CAPS2 NPLOC4 LAG3 HPGDS CNTD1 COX20 CD163L1 ARHGEF16 CD19 HS3ST2 DNAI4 MAIP1 SLIRP HSP90B1 DLX3 TSPAN18 RSPH4A KAZALD1 OPLAH HEYL H2BC11 MXRA8 NSDHL LRRC34 GRHL1 GSDMC NCCRP1 CLIP3 COL28A1 DBNDD1 SLC38A7 CKMT1A EMILIN1 CIMIP1 CABYR GPM6A DNAAF11 CCR5 KCNH2 VANGL2 RAPGEFL1 SERPINB3 ASGR2 PRKAA2 DCDC2B E2F2 MMRN2 IL23A BANK1 SMIM15 CFAP263 NKD2 KIAA2012 LGI4 WDR72 MESP1 LTAP1 ATL2 EI24 SLC2A4RG COMTD1 PCP4 ANKRD6 PDE1A PDIA6 SAXO2 ALKAL1 UBE2J1 SPINK1 SERPINI2 HTATSF1 LZTS1 FUT3 MSANTD3 ESRRG MFAP4 ESM1 CTTN CETP MEOX2 NOP16 FLT4 ABCC3 PAIP1 SH3RF2 UBFD1 ANGPTL4 VWA3A NME9 AK7 SLC46A1 RGS13 MTFR1 FKBP2 PIM2 FAM3C LAMA2 BPIFA1 SRPK1 GNG8 ZMYND19 ROBO4 SGSM2 CYP2B6 FZD4 CRABP2 LRRC59 CFAP43 MBOAT2 PCDH17 DERL1 ETV4 CPA3 LRRC56 LRRIQ1 ISL2 COL10A1 ZNF185 CMBL ARHGEF35 MOXD1 FBLN7 PSORS1C1 FAM3D MRPL32 BRIX1 ODR4 ZBBX TOP1 TCTN2 FAF2 GLDN AIMP2 PKP1 TENT5C SEMA3G RAC3 CCM2L C22orf23 ENAM EAF2 GUCY2C FAM110D RUNDC3B CRELD2 CTLA4 LDAF1 CFAP184 CIMAP3 PLEKHN1 MRPL19 CHIT1 MCEE BTBD6 ITGBL1 WDR49 LDLRAD1 PDE2A MNS1 ADGB ZBTB41 WDR93 ITGB4 AGBL2 SLC25A1 FAM216B DNAH1 YWHAG FAXC CCT5 CLEC4C RBP4 HM13 NR2F6 FNDC1 FMO1 WASL MMP11 PMFBP1 CFAP96 ENTPD5 GZMK SNTN UAP1 TSGA10 DRC12 CTSV SGCD PSMC6 ANAPC11 LRRC43 EEF2KMT CCL11 RRP15 ATP10B GPX2 LHX6 ZNF322 ACBD3 COA4 ZSCAN31 MYRF ZNF683 C11orf16 ARSI TSPAN19 TRIB3 PPP1R13L CPNE5 FGD6 ARMC3 TMEM182 ZC3H12D DYNLL2 SLC25A39 KCNRG TEKT3 DNAJC21 MMUT H2AC14 CAPN1 IQUB PLN CIMIP2B SELP IL21R PAWR ARHGEF19 SRD5A3 PACRG ZNF215 MATCAP1 P4HB GABRE TGFBR3L RGS22 CFAP74 FKBP4 CNIH2 SLC51B TNFRSF13B STRN3 UPK3B PNOC FOLH1 CD46 TXNRD1 TPSAB1 TP63 AMDHD2 STON2 CD248 GPR146 CCDC148 PIERCE1 CFAP107 PRDX2 GRHL3 DACT1 GPBAR1 POLR2J SSR4 KIT LRRC18 MAP4K3 IL33R RAB26 NRG4 HES6 NR1D1 MAP6 MRPL36 DUSP9 LRRC42 SEMA3F SIRPG GORASP2 BTNL8 LTC4S EPPIN CDH3 PDCD2L ETV7 CALCRL NECTIN4 MS4A15 DNAI1 FAM107A FOXQ1 TNFRSF18 MIEN1 PRRG2 TM4SF19 TCF21 EFHB WSCD1 CCDC181 NDUFAF8 POLR2H FAM241B SLC38A5 PCOLCE LPIN3 CNN1 FLAD1 DOC2A C6orf118 MIX23 OLA1 FSD1L XBP1 ODAD4 CDK18 C6 MRPL21 ABHD17C ELOC TSR3 RAB38 SAMD15 ARPC1A PCSK4 GPIHBP1 ZNF219 PPP2R3A TRIM28 SELENOS ZNF541 NDUFB4 PAFAH1B3 DPY19L1 TMTC1 SLC60A1 PCDH18 OGN CLEC14A ODAD2 FBLN1 ADAMTS12
Column: mmc3.xlsx-Tabelle1-Unnamed_1
Caption: Table S5: Gene signatures per major cell types, related to Figure 6

Paper: PMC9767679
